Source: Rummagene, which extracts columns of genes from supplementary tables. Genes are given as human symbols even where the study used another organism, and not in the table's order.

Genes (268): ABCA10 ACAD8 ACSL6 ACTG2 ACVR1B ACVR2A ADAM10 AFF4 AGO4 AKAP6 AKAP9 ALPK2 AMER1 ANK3 APC AQR ARFGEF1 ARHGAP26 ARHGAP35 ARHGEF6 ARID1A ARID1B ARID4A ASH1L ATIC ATP6AP2 ATR ATRX AXIN2 B2M BAP1 BCOR BCORL1 BNC2 BPTF BRAF BRCA1 CAD CAPN7 CASP8 CAT CCAR1 CCND1 CCNE1 CCT5 CD44 CDC73 CDH1 CDH11 CDK6 CDKN2A CEP290 CHD1L CHD3 CHEK2 CHRD CIC CLASP2 CLOCK CLTC CNBD1 CNGA4 CNOT1 CNOT4 COL14A1 COL1A1 COPS2 CPD CSDE1 CSNK1G3 CTCF CTNNA2 CTNNB1 CUL1 CUL2 CUL3 CYLD DCLK1 DDX5 DHX15 DIS3 DLG1 DNAH7 DNMT3A EEF1A1 EGFR EIF2AK3 EIF3A EIF4A2 EIF4G1 ELF3 EP300 EPB41L3 EPHA1 ERBB2 ERBB3 ERBB4 ERCC2 EYA4 EZH2 FAS FAT4 FBXW7 FGFR2 FHIT FLT3 FMN2 FOXP1 FRMD4A FSCB FUBP1 G3BP2 GATA3 GLI3 GNA11 GNAI1 GOLGA5 GRIN2A HDAC3 HDAC4 HNRNPDL HSP90AB1 IGF2BP3 IL2RG IREB2 IRF2 IRS2 ITGAV KDM6A KIF13A KLF4 KLF6 KRAS LARP4B LCP1 LMAN1 MACF1 MACROD2 MAP2K1 MAP2K4 MAP2K7 MAP3K1 MCHR1 MDM2 MECOM MED12 MED17 MEDAG MET METTL3 MLH1 MRTFA MSR1 MUC6 MVK MYC MYEOV MYH11 MYH9 NAA25 NAP1L1 NBEA NCK1 NCKAP1 NEDD4L NF1 NFE2L2 NR2F2 NR4A2 NRG1 NSD1 NUP107 NUP98 PAX6 PCSK5 PHF6 PIGR PIK3CA PIK3CB PIK3R1 PIP5K1A PLB1 POLE POLR2B PPP2R1A PRKCI PRRX1 PTEN PTGS1 PTK6 PTN PTPN11 PTPN13 PTPN23 PTPRC PTPRF PTPRU RAD21 RASA1 RBBP7 RBM28 RBM5 RHOA RIMS2 RNF111 RNF43 ROBO2 RPL22 RTN4 RUNX1 SAMSN1 SEMA3E SERPINB8 SETD2 SF3B1 SIN3A SMAD2 SMAD4 SMARCA4 SMC1A SOHLH2 SOS1 SOS2 SOX9 SPANXN2 SPOP SPRR2B SPTA1 SRGAP3 STARD13 STIP1 STK4 SUPT3H SUZ12 TAF1 TAOK2 TBL1XR1 TBX3 TCF4 TCF7L2 TENT5D TFDP1 TGFBR2 THBS1 THEMIS THRAP3 THSD7B TJP1 TJP2 TMEM63A TNPO1 TNPO2 TP53 TP53BP1 TTK TTN UBR5 VPS13A WIPF1 WT1 YBX3 ZBTB20 ZC3H11A ZFHX3 ZHX3 ZIC4 ZMYM2 ZNF217
Column: CAM4-7-3912-s008.xlsx-Table_S7-Table_S7_Association_between_gastric_cancer_risk_SNPs_and_driver_genes_in_TCGA_STAD_cohort_N_438
Caption: Click here for additional data file

Genes (10): ASH1L DNAH11 LRFN2 MUC1 NKAPL PLCE1 PRKAA1 PSCA UNC5CL ZBTB20
Column: CAM4-7-3912-s003.xlsx-Table_S2-Unnamed_1
Caption: Click here for additional data file

Genes (273): ABCA10 ACAD8 ACSL6 ACTG2 ACVR1B ACVR2A ADAM10 ADGRA2 ADGRL2 AFF4 AGO4 AKAP6 AKAP9 ALPK2 AMER1 ANK3 APC AQR ARFGEF1 ARHGAP26 ARHGAP35 ARHGEF6 ARID1A ARID1B ARID4A ASH1L ATIC ATP6AP2 ATR ATRX AXIN2 B2M BAP1 BCOR BCORL1 BNC2 BPTF BRAF BRCA1 CAD CAPN7 CASP8 CAT CCAR1 CCND1 CCNE1 CCT5 CD44 CDC73 CDH1 CDH11 CDK6 CDKN2A CEP290 CHD1L CHD3 CHEK2 CHRD CIC CLASP2 CLOCK CLTC CNBD1 CNGA4 CNOT1 CNOT4 COL14A1 COL1A1 COPS2 CPD CSDE1 CSNK1G3 CTCF CTNNA2 CTNNB1 CUL1 CUL2 CUL3 CYLD DCLK1 DDX5 DHX15 DIS3 DLG1 DNAH7 DNMT3A EEF1A1 EGFR EIF2AK3 EIF3A EIF4A2 EIF4G1 ELF3 EP300 EPB41L3 EPHA1 ERBB2 ERBB3 ERBB4 ERBIN ERCC2 EYA4 EZH2 FAS FAT4 FBXW7 FGFR2 FHIT FLT3 FMN2 FOXP1 FRMD4A FSCB FUBP1 G3BP2 GATA3 GLI3 GNA11 GNAI1 GOLGA5 GRIN2A HDAC3 HDAC4 HNRNPDL HSP90AB1 IGF2BP3 IL2RG IREB2 IRF2 IRS2 ITGAV KDM6A KIF13A KLF4 KLF6 KRAS LARP4B LCP1 LMAN1 MACF1 MACROD2 MAP2K1 MAP2K4 MAP2K7 MAP3K1 MCHR1 MDM2 MECOM MED12 MED17 MEDAG MET METTL3 MLH1 MRTFA MSR1 MUC6 MVK MYC MYEOV MYH11 MYH9 NAA25 NAP1L1 NBEA NCK1 NCKAP1 NEDD4L NF1 NFE2L2 NR2F2 NR4A2 NRG1 NSD1 NUP107 NUP98 PALM2AKAP2 PAX6 PCSK5 PHF6 PIGR PIK3CA PIK3CB PIK3R1 PIP5K1A PLB1 POLE POLR2B PPP2R1A PRKCI PRKN PRRX1 PTEN PTGS1 PTK6 PTN PTPN11 PTPN13 PTPN23 PTPRC PTPRF PTPRU RAD21 RASA1 RBBP7 RBM28 RBM5 RHOA RIMS2 RNF111 RNF43 ROBO2 RPL22 RTN4 RUNX1 SAMSN1 SEMA3E SERPINB8 SETD2 SF3B1 SIN3A SMAD2 SMAD4 SMARCA4 SMC1A SOHLH2 SOS1 SOS2 SOX9 SPANXN2 SPOP SPRR2B SPTA1 SRGAP3 STARD13 STIP1 STK4 SUPT3H SUZ12 TAF1 TAOK2 TBL1XR1 TBX3 TCF4 TCF7L2 TENT5D TFDP1 TGFBR2 THBS1 THEMIS THRAP3 THSD7B TJP1 TJP2 TMEM63A TNPO1 TNPO2 TP53 TP53BP1 TTK TTN UBR5 VPS13A WIPF1 WT1 YBX3 ZBTB20 ZC3H11A ZFHX3 ZHX3 ZIC4 ZMYM2 ZNF217
Column: CAM4-7-3912-s012.xlsx-Table_S11-Unnamed_2
Caption: Click here for additional data file

Genes (71): ADAM15 ADGRB1 APOBEC2 ARC ASH1L C7 CARD6 CLK2 CYP11B1 DAP3 DCST1 DCST2 DNAH11 DPM3 EFNA1 EFNA3 EFNA4 ENTREP3 FDPS FLAD1 GBA1 GML HCN3 LENEP LRFN2 LY6D LY6K LYNX1 LYPD2 MSTO1 MTX1 MUC1 NFYA NKAPL NOC3L OARD1 PGBD1 PKLR PLCE1 PRKAA1 PSCA PTGER4 RPL37 RUSC1 SCAMP3 SLC50A1 SLURP1 SP4 TBC1D12 THBS3 THEM6 TREM2 TREML1 TREML2 TREML4 TRIM46 TSPO2 TTC33 UNC5CL YY1AP1 ZBTB20 ZBTB7B ZKSCAN3 ZKSCAN4 ZKSCAN8 ZNF165 ZSCAN12 ZSCAN16 ZSCAN23 ZSCAN31 ZSCAN9
Column: CAM4-7-3912-s004.xlsx-Table_S3-Table_S3_Gastric_cancer_susceptibility_genes
Caption: Click here for additional data file

Genes (97): ACAD8 ACSL6 ACVR1B ACVR2A AFF4 ALPK2 AMER1 APC ARHGAP26 ARID4A ATR ATRX BCOR BCORL1 BNC2 CASP8 CCAR1 CCND1 CDC73 CDKN2A CHRD CIC COPS2 CPD CSNK1G3 CTCF DNAH7 EEF1A1 EIF2AK3 EIF4A2 EP300 ERBB4 EYA4 FAS FAT4 FOXP1 FRMD4A FUBP1 GATA3 GOLGA5 HDAC4 HSP90AB1 IGF2BP3 IL2RG IRS2 KLF4 LARP4B MACF1 MACROD2 MAP2K7 MAP3K1 MED17 MET MLH1 MYH11 MYH9 NBEA NUP107 PIGR PIK3CA PLB1 POLE PTEN PTGS1 PTPN23 PTPRC PTPRU RBM28 RIMS2 RPL22 RUNX1 SAMSN1 SEMA3E SERPINB8 SIN3A SMAD2 SMARCA4 SMC1A SOS1 SOX9 SPOP STARD13 TAF1 TBX3 TCF4 TFDP1 THBS1 THEMIS TJP2 TMEM63A TTK TTN WIPF1 WT1 YBX3 ZFHX3 ZHX3
Column: CAM4-7-3912-s009.xlsx-Table_S8-Table_S8_Gastric_cancer_SNPs_with_significant_eQTL_p_0_05_with_cancer_driver_genes_in_GTEX_website
Caption: Click here for additional data file

Genes (270): ABCA10 ACAD8 ACSL6 ACTG2 ACVR1B ACVR2A ADAM10 ADGRA2 ADGRL2 AFF4 AKAP6 AKAP9 ALPK2 ANK3 APC AQR ARFGEF1 ARHGAP26 ARHGAP35 ARHGEF6 ARID1A ARID1B ARID4A ASH1L ATIC ATP6AP2 ATR ATRX AXIN2 B2M BAP1 BCOR BCORL1 BNC2 BPTF BRAF BRCA1 CAD CAPN7 CASP8 CAT CCAR1 CCND1 CCNE1 CCT5 CD44 CDC73 CDH1 CDH11 CDK6 CDKN2A CEP290 CHD1L CHD3 CHEK2 CHRD CIC CLASP2 CLOCK CLTC CNBD1 CNGA4 CNOT1 CNOT4 COL14A1 COL1A1 COPS2 CPD CSDE1 CSNK1G3 CTCF CTNNA2 CTNNB1 CUL1 CUL2 CUL3 CYLD DCLK1 DDX5 DHX15 DIS3 DLG1 DNAH7 DNMT3A EEF1A1 EGFR EIF2AK3 EIF3A EIF4A2 EIF4G1 ELF3 EP300 EPB41L3 EPHA1 ERBB2 ERBB3 ERBB4 ERBIN ERCC2 EYA4 EZH2 FAS FAT4 FBXW7 FGFR2 FHIT FLT3 FMN2 FOXP1 FRMD4A FSCB FUBP1 G3BP2 GATA3 GLI3 GNA11 GNAI1 GOLGA5 GRIN2A HDAC3 HDAC4 HLA-A HLA-B HSP90AB1 IGF2BP3 IL2RG IREB2 IRF2 IRS2 ITGAV KDM6A KIF13A KLF4 KLF6 KRAS LARP4B LCP1 LMAN1 MACF1 MACROD2 MAP2K1 MAP2K4 MAP2K7 MAP3K1 MCHR1 MDM2 MECOM MED12 MED17 MET METTL3 MLH1 MRTFA MSR1 MUC6 MVK MYC MYEOV MYH11 MYH9 NAA25 NAP1L1 NBEA NCK1 NCKAP1 NEDD4L NF1 NFE2L2 NR2F2 NR4A2 NRG1 NSD1 NUP107 NUP98 PALM2AKAP2 PAX6 PCSK5 PHF6 PIGR PIK3CA PIK3CB PIK3R1 PIP5K1A PLB1 POLE POLR2B PPP2R1A PRKCI PRKN PRRX1 PTEN PTGS1 PTK6 PTN PTPN11 PTPN13 PTPN23 PTPRC PTPRF PTPRU RAD21 RASA1 RBBP7 RBM28 RBM5 RHOA RIMS2 RNF111 RNF43 ROBO2 RPL22 RTN4 RUNX1 SAMSN1 SEMA3E SERPINB8 SETD2 SF3B1 SIN3A SMAD2 SMAD4 SMARCA4 SMC1A SOHLH2 SOS1 SOS2 SOX9 SPANXN2 SPOP SPRR2B SPTA1 SRGAP3 STARD13 STIP1 STK4 SUPT3H SUZ12 TAF1 TAOK2 TBL1XR1 TBX3 TCF4 TCF7L2 TENT5D TFDP1 TGFBR2 THBS1 THEMIS THRAP3 THSD7B TJP1 TJP2 TMEM63A TNPO1 TNPO2 TP53 TP53BP1 TTK TTN UBR5 VPS13A WIPF1 WT1 ZBTB20 ZC3H11A ZFHX3 ZHX3 ZIC4 ZMYM2 ZNF217
Column: CAM4-7-3912-s005.xlsx-Table_S4-Table_S4_Gastric_cancer_driver_genes
Caption: Click here for additional data file

Genes (26): EXO1 LIG1 MLH1 MLH3 MSH2 MSH3 MSH4 MSH5 MSH6 PCNA PMS1 PMS2 POLD1 POLD2 POLD3 POLD4 RFC1 RFC2 RFC3 RFC4 RFC5 RPA1 RPA2 RPA3 RPA4 SSBP1
Column: CAM4-7-3912-s016.xlsx-Table_S15-Unnamed_2; CAM4-7-3912-s002.xlsx-Table_S1-Table_S1_Summary_of_26_MMR_related_genes
Caption: a result, a total of 26 MMR genes were included in our analysis (Table **S1**)  Click here for additional data file

Paper: PMC6089170
